Paper: PMC7484058
Gene lists read by software from the paper's tables and supplementary files (Rummagene). Names were converted to human gene symbols, whatever the organism studied; row order is not kept.

Column: STEM-38-1107-s012.docx-0-hiPSC_NC-LP_OPs_vs_hESC_NC-LP_OPs_1
Caption: NC‐OPs (7 genes) (Table S7), and NC‐OPs and LP‐OPs (6 genes) (Figure 4B, Table **S8**)  Table S8. Showing transcriptomic patterns of hiPSC NC‐LP OPs vs hESC NC‐LP OPs  Click here for additional data file
Genes (23): NFIX, DPT, SRPX2, CPA3, GALNT5, POSTN, CEMIP, SGCD, PRRX1, EPGN, VNN1, RHOJ, IL6, AGTR1, GREM1, KCNK2, MYPN, ACTG2, FIBIN, ADAM12, CCDC80, ITGBL1, GALNT15

Column: STEM-38-1107-s012.docx-0-hiPSC_NC-LP_OPs_vs_hESC_NC-LP_OPs_2
Genes (21): COL1A2, ZBTB16, DKK1, TNC, KRT34, LAMA4, LOX, XAF1, PLPP4, CCL11, BGN, PTGS2, KRT81, MPP4, RGCC, HAPLN1, PTGFR, NR4A2, BDKRB1, FLI1, PDE7B

Column: STEM-38-1107-s012.docx-0-hiPSC_NC-LP_OPs_vs_hESC_NC-LP_OPs_3
Genes (23): ITGA11, NT5E, HOXB2, MECOM, EMP1, SAA2, ZNF804A, APOL6, GDNF, HOXA9, MAB21L1, ASPN, CORIN, LGALS1, CALHM5, DDR2, CARD16, MYOF, ROBO4, CD44, CAV1, THBS2, SYNE3

Column: STEM-38-1107-s012.docx-0-hiPSC_NC-LP_OPs_vs_hESC_NC-LP_OPs_4
Genes (24): ROS1, SERPINB2, CDKN1A, EFEMP1, UBA7, KRTAP1-5, HOXC8, THBS1, PRR16, SPON2, MILR1, PEAR1, ANPEP, DIRAS3, AHNAK, IGFBP5, NRP1, C9orf50, MICAL2, APOL3, ZFP36, HOXB9, PXDC1, TNS1

Column: STEM-38-1107-s012.docx-0-hiPSC_NC-LP_OPs_vs_hESC_NC-LP_OPs_6
Genes (6): TNFSF18, OSMR, CHRDL2, VSIR, RUNX1, CD248

Column: STEM-38-1107-s012.docx-0-hiPSC_NC-LP_OPs_vs_hESC_NC-LP_OPs_9
Genes (11): DCLK2, MMP28, MOV10L1, PAG1, DYNLRB2, TM6SF1, LIMS2, DUSP1, PLAGL1, LYST, ARL4AP5

Column: STEM-38-1107-s013.docx-0-hiPSC_OPs_vs_hESC_OPs_1
Caption: by all populations of OPs derived from both hiPSCs and hESCs (Figure S4B, Table **S9**)  Table S9. Showing transcriptomic patterns of hiPSC OPs vs hESC OPs  Click here for additional data file
Genes (22): HTR1B, ERAP2, SIK1, MT2A, ANGPTL4, INHBA, RTL3, IL1B, NR4A3, C5orf46, CDKN2C, OLR1, CCDC190, NR2F2, CCIN, FILIP1L, KLF2, GLIPR1, TM4SF20, GBP2, PCDHGC5, SAA1

Column: STEM-38-1107-s013.docx-0-hiPSC_OPs_vs_hESC_OPs_3
Caption: by all populations of OPs derived from both hiPSCs and hESCs (Figure S4B, Table **S9**)  Table S9. Showing transcriptomic patterns of hiPSC OPs vs hESC OPs  Click here for additional data file
Genes (20): ZNF503, ZNF843, PCDH9, BTN3A3, MFAP5, ANXA2R, ITIH3, ITGB3, THSD1, CLCF1, FOXL1, ANXA8L1, PDK4, DLC1, BICC1, DAB2, DUSP1, ZG16B, LOXL1, GDF7

Column: STEM-38-1107-s013.docx-0-hiPSC_OPs_vs_hESC_OPs_5; STEM-38-1107-s013.docx-0-hiPSC_OPs_vs_hESC_OPs_6
Caption: by all populations of OPs derived from both hiPSCs and hESCs (Figure S4B, Table **S9**)  Table S9. Showing transcriptomic patterns of hiPSC OPs vs hESC OPs  Click here for additional data file
Genes (24): SRGN, CASP1, CXCL8, ACTA2, CFH, COL3A1, SAMD9L, CASP4, FGF5, GBP3, CCL20, PDCD1LG2, CLIC3, TMEM119, RGS4, SERPINE1, SERPINB7, SLFN11, SAMD9, FAP, GBP1, CPA4, IFI44, DCN

Column: STEM-38-1107-s013.docx-0-hiPSC_OPs_vs_hESC_OPs_7
Caption: by all populations of OPs derived from both hiPSCs and hESCs (Figure S4B, Table **S9**)  Table S9. Showing transcriptomic patterns of hiPSC OPs vs hESC OPs  Click here for additional data file
Genes (26): KRT80, SNAI2, COL8A1, CXCL2, LY96, GPRC5A, LUM, IGFBP7, BIRC3, PDE1C, ULBP2, WNT2, SQOR, ANXA1, CAVIN2, EREG, VCAM1, COL1A1, NNMT, CCN4, B3GALT2, NPR3, CPED1, CTSS, SYNC, MAP3K7CL

Column: STEM-38-1107-s013.docx-0-hiPSC_OPs_vs_hESC_OPs_8
Caption: by all populations of OPs derived from both hiPSCs and hESCs (Figure S4B, Table **S9**)  Table S9. Showing transcriptomic patterns of hiPSC OPs vs hESC OPs  Click here for additional data file
Genes (23): SEMA3C, BHLHE40, TWIST1, HSPB3, COL12A1, COPZ2, CAV2, CLIP4, TCEA3, OSR1, CDKN2A, ARHGAP24, FBN1, HRH1, ARID5B, FN1, TGM2, MSRB3, ALOX5AP, SLAMF8, ALPK2, KRT15, SLC30A4

Column: STEM-38-1107-s013.docx-0-hiPSC_OPs_vs_hESC_OPs_9
Caption: by all populations of OPs derived from both hiPSCs and hESCs (Figure S4B, Table **S9**)  Table S9. Showing transcriptomic patterns of hiPSC OPs vs hESC OPs  Click here for additional data file
Genes (12): LAMB4, FLACC1, GUCY1A1, STING1, TLR4, TBX18, DPYD, APOL1, S100A3, SFXN3, RCAN1, GASK1B

Column: STEM-38-1107-s013.docx-0-hiPSC_OPs_vs_hESC_OPs_10
Caption: by all populations of OPs derived from both hiPSCs and hESCs (Figure S4B, Table **S9**)  Table S9. Showing transcriptomic patterns of hiPSC OPs vs hESC OPs  Click here for additional data file
Genes (16): KCNE4, APOL6, INSYN2B, IL7R, TCAF2, GATA6, ESM1, ACTG2, COL1A2, TMEM156, CCDC80, POSTN, LOX, KLF9, ACTBL2, CDKN2B

Column: STEM-38-1107-s013.docx-0-hiPSC_OPs_vs_hESC_OPs_11
Caption: by all populations of OPs derived from both hiPSCs and hESCs (Figure S4B, Table **S9**)  Table S9. Showing transcriptomic patterns of hiPSC OPs vs hESC OPs  Click here for additional data file
Genes (18): COL5A1, COL5A2, LURAP1L, LAMA4, NT5E, EMP1, FGG, IL6, RUNX2, NUPR1, CCDC9B, DEPP1, HSPB7, PDE10A, RARB, EPGN, SRPX2, IFNA1

Column: STEM-38-1107-s013.docx-0-hiPSC_OPs_vs_hESC_OPs_12
Caption: by all populations of OPs derived from both hiPSCs and hESCs (Figure S4B, Table **S9**)  Table S9. Showing transcriptomic patterns of hiPSC OPs vs hESC OPs  Click here for additional data file
Genes (19): CALHM5, AMIGO2, TIMP3, CAV1, DIO2, STX11, TGFBI, ZNF804A, HGF, IL1R1, FABP4, PRR16, CD248, ZFPM2, DDR2, CMKLR2, SLC22A4, KLHDC1, GLP2R

Column: STEM-38-1107-s013.docx-0-hiPSC_OPs_vs_hESC_OPs_13
Caption: by all populations of OPs derived from both hiPSCs and hESCs (Figure S4B, Table **S9**)  Table S9. Showing transcriptomic patterns of hiPSC OPs vs hESC OPs  Click here for additional data file
Genes (21): P4HA2, NR2F1, FBXL8, PTGFR, LGALS1, NRP1, SLC40A1, LRRC66, ABCA10, TNC, PTHLH, SYTL4, HOPX, CD44, FBLN5, CABCOCO1, RAET1G, KLHL38, TM4SF1, KRT81, TRIM55

Column: STEM-38-1107-s013.docx-0-hiPSC_OPs_vs_hESC_OPs_14
Caption: by all populations of OPs derived from both hiPSCs and hESCs (Figure S4B, Table **S9**)  Table S9. Showing transcriptomic patterns of hiPSC OPs vs hESC OPs  Click here for additional data file
Genes (11): FKBP9, COMP, PPARG, IGF2, RBMS3, JUNB, CARD16, CDH11, PLPP4, MSC, ANXA10

Column: STEM-38-1107-s006.docx-0-hiPSC_PM_OPs_vs_hESC_PM_OPs_1
Caption: hiPSC‐ and hESC‐derived OPs was compiled. Nine exclusive genes in PM‐OPs (Figure 4B, Table **S3**)  Table S3. Showing transcriptomic patterns of hiPSC PM OPs vs hESC PM OPs  Click here for additional data file
Genes (21): FGA, HAVCR1, ADGRF5, ANXA13, COXFA4L3, MMP7, MYL1, DCDC2, CASQ2, UGT2A3, SLCO2B1, UGT1A6, ERLN, WNT10A, SLC17A1, KCNJ16, TM4SF4, GSX2, SLC40A1, PALMD, NKX2-6

Column: STEM-38-1107-s006.docx-0-hiPSC_PM_OPs_vs_hESC_PM_OPs_2
Genes (19): HNF1B, SLC2A2, GCNT3, ARPP21, CNTN6, SERPINA7, CFB, OR12D2, BAAT, TENM2, ABCB1, CLDN2, RAB7B, SLC17A4, NPPB, CPM, BMP5, CLSTN2, TLL1

Column: STEM-38-1107-s006.docx-0-hiPSC_PM_OPs_vs_hESC_PM_OPs_3
Genes (26): VNN2, IFI44L, MMP13, CXCL16, KCNJ8, KRT4, ANGPTL3, SULT1C4, SCGN, MYBPH, MYOZ2, RIPPLY1, DIRAS2, KCNJ15, PAX9, ARHGEF28, PLA1A, FGG, SYT8, PADI2, IL18, CRH, NCMAP, SFTA2, VXN, SUCNR1

Column: STEM-38-1107-s006.docx-0-hiPSC_PM_OPs_vs_hESC_PM_OPs_4
Genes (18): SPINK13, HKDC1, SMIM5, PIK3CG, SCTR, DSC3, CREB5, ICAM1, ARAP2, SLC17A3, ADAMTS5, CLDN1, ADGRF4, SERPINA1, AREG, AQP1, RERGL, ANKRD22

Column: STEM-38-1107-s006.docx-0-hiPSC_PM_OPs_vs_hESC_PM_OPs_5
Genes (18): KRT7, NPNT, HABP2, WLS, SLC17A2, HMGCLL1, SHH, PSG2, LTB, PLXNB3, SLC16A4, ODAPH, LIPH, LIPC, C4BPA, GRIK1, TNFSF15, IGFBP3

Column: STEM-38-1107-s006.docx-0-hiPSC_PM_OPs_vs_hESC_PM_OPs_6
Genes (17): NTN4, BEST3, EDN1, ADGRG6, ACSM2B, SOX6, IL15, DNAJC5B, IP6K3, GLRB, EBF3, SPX, STX11, LIF, FRK, MITF, CDH20

Column: STEM-38-1107-s006.docx-0-hiPSC_PM_OPs_vs_hESC_PM_OPs_7
Genes (8): IGFBP1, CDH6, THBD, CXCL6, TGFB3, SERPINA6, FGB, PHEX

Column: STEM-38-1107-s006.docx-0-hiPSC_PM_OPs_vs_hESC_PM_OPs_8
Genes (23): OLFM4, SULT1B1, ADH1B, RAET1E, C7, HOXB4, HOXA2, LY6K, ABCB11, MFAP5, SFRP4, TNFRSF11B, ASPN, MGP, EMCN, OLFML1, GDF10, MYPN, LGR5, GZMA, TBX15, SGCD, HTR2A

Column: STEM-38-1107-s006.docx-0-hiPSC_PM_OPs_vs_hESC_PM_OPs_9
Genes (18): COL21A1, OAS1, ANPEP, MMP10, ITGA10, PI16, C10orf90, HOXB2, KIAA1755, CMKLR1, ANGPTL5, HOXA4, ISLR, CYP26B1, GHR, ENDOD1, CCDC190, MEOX2

Column: STEM-38-1107-s006.docx-0-hiPSC_PM_OPs_vs_hESC_PM_OPs_10
Genes (16): TNFRSF14, PLSCR4, SLC26A4, TEX36, C6, FOXL1, BBOX1, PTPRQ, REM1, ADAMTS15, ENG, MALL, EPS8, FLI1, STC2, DAB2

Column: STEM-38-1107-s008.docx-0-hiPSC_LP_OPs_vs_hESC_LP_OPs_1
Caption: exclusive genes in PM‐OPs (Figure 4B, Table S3), 68 in LP‐OPs (Figure 4B, Table **S4**)  Table S4. Showing transcriptomic patterns of hiPSC LP OPs vs hESC LP OPs  Click here for additional data file
Genes (44): FMO3, HGF, SULF1, FGF10, HOXA5, PTGIR, STEAP4, NR2F1, COL6A3, CCL7, MKX, HOXC9, SPINK6, HSPB6, EBF1, TIMP3, BPI, ELN, RARB, IL26, GGT5, RARRES1, SLC14A1, GRIA2, HOXA7, HOXD10, FBLN5, ASB5, HOXD8, HTR2A, ISLR, ABCA9, PTHLH, CFHR1, SHOX2, NUPR1, FGL2, PLN, ADH1B, LSP1, PTX3, ABCA8, COMP, SAMD5

Column: STEM-38-1107-s008.docx-0-hiPSC_LP_OPs_vs_hESC_LP_OPs_2
Caption: exclusive genes in PM‐OPs (Figure 4B, Table S3), 68 in LP‐OPs (Figure 4B, Table **S4**)  Table S4. Showing transcriptomic patterns of hiPSC LP OPs vs hESC LP OPs  Click here for additional data file
Genes (36): GATA6, ACAN, CMKLR2, EN1, OLFML1, SH3RF3, ANGPT1, KLHL38, LTBP2, KCNE4, MYLK, LAMP3, EMCN, HOXA1, ANGPTL7, LURAP1L, MMP28, SCRG1, RAET1E, ANXA10, CDKN2B, C4A, TGFBI, PODNL1, HOPX, ACSM5, EYA4, PLCXD3, HTRA1, COL16A1, PLSCR4, RAMP1, TM6SF1, FABP4, ZP1, LPAR1

Column: STEM-38-1107-s008.docx-0-hiPSC_LP_OPs_vs_hESC_LP_OPs_3
Caption: exclusive genes in PM‐OPs (Figure 4B, Table S3), 68 in LP‐OPs (Figure 4B, Table **S4**)  Table S4. Showing transcriptomic patterns of hiPSC LP OPs vs hESC LP OPs  Click here for additional data file
Genes (43): FKBP9, IGFBP6, MXRA8, JUNB, COL6A1, AKAP6, RIN2, KLF9, LTBR, S100A5, SLIT3, SLC2A5, COL6A2, NALCN, IGF1, LTBP1, NIM1K, HIC1, ECM2, F2RL2, CERKL, TRH, HOXA6, VDR, KDELR3, LRRC17, ITGA4, BMPER, HOXD11, TNFRSF14, EMX2, MMP2, TAPBPL, NFIC, GPR68, TIMP1, HSD11B1, MSC, SPARC, GABRB1, ANTXR2, EMILIN1, TNFAIP6

Column: STEM-38-1107-s008.docx-0-hiPSC_LP_OPs_vs_hESC_LP_OPs_5
Caption: exclusive genes in PM‐OPs (Figure 4B, Table S3), 68 in LP‐OPs (Figure 4B, Table **S4**)  Table S4. Showing transcriptomic patterns of hiPSC LP OPs vs hESC LP OPs  Click here for additional data file
Genes (47): EPYC, IL7, ALDH1A1, HOXA11, IL33, CHRM2, TCF21, HOXA10, KIF26B, MEIS1, ZEB1, ARHGAP20, KLHDC7B, PODN, AADACL4, C1QTNF7, TREM1, CLEC2B, HOXA13, TBX2, PI3, HAND2, PITX1, TDO2, ABCA6, CTSB, ABCC3, TBX3, CEBPD, ACVRL1, FOXF1, HOXC10, PTGER2, TNFSF4, LXN, TMEM52B, HOXC6, OVCH1, FGF7, HOXC11, JCHAIN, ANKRD55, C1R, HOXD9, MFAP4, BDKRB2, COL15A1

Column: STEM-38-1107-s008.docx-0-hiPSC_LP_OPs_vs_hESC_LP_OPs_6
Caption: exclusive genes in PM‐OPs (Figure 4B, Table S3), 68 in LP‐OPs (Figure 4B, Table **S4**)  Table S4. Showing transcriptomic patterns of hiPSC LP OPs vs hESC LP OPs  Click here for additional data file
Genes (8): SGMS2, PMP22, SERPINB10, RCVRN, MBNL2, STMN2, ANGPTL1, C1S

Column: STEM-38-1107-s008.docx-0-hiPSC_LP_OPs_vs_hESC_LP_OPs_7
Caption: exclusive genes in PM‐OPs (Figure 4B, Table S3), 68 in LP‐OPs (Figure 4B, Table **S4**)  Table S4. Showing transcriptomic patterns of hiPSC LP OPs vs hESC LP OPs  Click here for additional data file
Genes (40): LYLDT1, PDK4, SAA1, CXCL14, ITLN1, ITGA8, OLR1, VTN, ADAMDEC1, MMP7, TMEM176B, TNFSF18, MITF, TMEM176A, C4BPB, TSHB, CRISPLD2, TYRP1, PDE1A, CLEC3A, NR1H4, GATA4, TRIM29, IL6ST, F3, GREM2, REN, CYSLTR2, XAF1, CHI3L1, ANXA8, PLAT, NPNT, PARM1, TRPA1, ANXA8L1, HTR2B, TNFRSF9, BDKRB1, PLEK

Column: STEM-38-1107-s008.docx-0-hiPSC_LP_OPs_vs_hESC_LP_OPs_8
Caption: exclusive genes in PM‐OPs (Figure 4B, Table S3), 68 in LP‐OPs (Figure 4B, Table **S4**)  Table S4. Showing transcriptomic patterns of hiPSC LP OPs vs hESC LP OPs  Click here for additional data file
Genes (35): ELOVL2, RGS1, SAA2, EGFL6, COLEC10, SCG2, BNC1, AQP1, ABCD2, VSIR, IGFBP3, IGFBP5, WNT2B, DPP4, ADGRG6, HCAR2, CCDC54, FAM216B, FFAR2, C4BPA, IL18R1, MYBPH, TNFAIP3, IL18, CLDN11, SLC7A4, DKK1, ADAMTS5, PROK1, RTP4, FOXQ1, KRT13, ACER1, ZBTB16, UTS2B

Column: STEM-38-1107-s008.docx-0-hiPSC_LP_OPs_vs_hESC_LP_OPs_9
Caption: exclusive genes in PM‐OPs (Figure 4B, Table S3), 68 in LP‐OPs (Figure 4B, Table **S4**)  Table S4. Showing transcriptomic patterns of hiPSC LP OPs vs hESC LP OPs  Click here for additional data file
Genes (32): SAT1, MME, PTGDS, CXCL10, SLC16A4, HLX, RAB27B, HNMT, BCO2, KRT38, PIK3CG, EVI2A, CD244, SPON2, ADGRA2, A2M, RCAN2, P2RX7, SLC1A7, DUSP10, TRPC3, GBP4, IL33R, IL15RA, CLDN16, RTL9, MAN1A1, RBP3, PITX2, KYNU, ERAP2, FBXW10B

Column: STEM-38-1107-s010.docx-0-hiPSC_PM-LP_OPs_vs_hESC_PM-LP_OPs_1
Caption: were found. Also identified were genes shared between LP‐OPs and PM‐OPs (2 genes) (Table **S6**)  Table S6. Showing transcriptomic patterns of hiPSC PM‐LP OPs vs hESC PM‐LP OPs  Click here for additional data file
Genes (18): SULT1B1, WNT2B, SULT1E1, CHI3L1, CCDC92, ABCC9, C6, ATP10A, FOXC1, SFRP4, HTR2B, HSPB7, LRRC32, NEGR1, DKK2, BMP1, IGF2, DCLK2

Column: STEM-38-1107-s010.docx-0-hiPSC_PM-LP_OPs_vs_hESC_PM-LP_OPs_3
Genes (21): HOXB7, IL13RA2, CXCL1, TNFSF15, SLPI, HOXC9, AADAC, CYP1B1, HOXB5, GBP2, HOXB3, GGT5, HOXA1, SERPINB2, CDKN2C, HOXA9, HOXA5, ATOH8, HOXB9, HOXC8, HOXA3

Column: STEM-38-1107-s010.docx-0-hiPSC_PM-LP_OPs_vs_hESC_PM-LP_OPs_4
Genes (18): ZNF503, DPT, APOL3, KLF10, IL1B, TFPI, PDE7B, HOXA7, ADAM12, ANGPTL4, TLR1, C3AR1, SLIT3, HIC1, ABCA8, CFB, MXRA5, CSGALNACT1

Column: STEM-38-1107-s002.docx-0-Gene
Caption: the recommended conditions as previously described. 10 The genes amplified are listed in Table **S1**  Table S1. Sequences of primers used for real time RT‐PCR  Click here for additional data file
Genes (20): ALX4, TBX6, MSGN1, HAND1, HHEX, FOXA2, SOX10, EOMES, FOXC2, GSC, KDR, PAX3, PAX6, CD34, SOX9, CDX2, MIXL1, NKX2-5, MESP1, POU5F1

Column: STEM-38-1107-s011.docx-0-hiPSC_PM-NC_OPs_vs_hESC_PM-NC_OPs_1
Caption: between LP‐OPs and PM‐OPs (2 genes) (Table S6), PM‐OPs and NC‐OPs (7 genes) (Table **S7**)  Table S7. Showing transcriptomic patterns of hiPSC PM‐NC OPs vs hESC PM‐NC OPs  Click here for additional data file
Genes (19): IL32, CD274, WNT5B, IGFL2, BNC1, PSG5, KISS1, INHBB, KCTD4, CLEC4E, ZPLD1, UGT2B7, TRIM55, RRAD, ZBED2, PSG4, ATOH8, TNIP3, KRTAP2-3

Column: STEM-38-1107-s011.docx-0-hiPSC_PM-NC_OPs_vs_hESC_PM-NC_OPs_2
Genes (20): PDZK1IP1, RHEX, TM4SF1, ANKRD2, CCDC9B, CXCL1, TMEM40, ACTBL2, CYP1B1, PDGFC, SYTL4, MT1M, WNT5A, OAS1, ANXA8, SPANXN3, GFRA1, TCIM, MGAM, CCDC198

Column: STEM-38-1107-s011.docx-0-hiPSC_PM-NC_OPs_vs_hESC_PM-NC_OPs_4
Genes (6): PRSS23, TGFB2, ARHGDIB, CNTN5, SELPLG, ANKRD1

Column: STEM-38-1107-s011.docx-0-hiPSC_PM-NC_OPs_vs_hESC_PM-NC_OPs_5
Genes (20): C5orf46, KCNJ15, MMP1, GDF6, PALMD, PRRX1, BGN, INHBA, MPP4, CDH13, FOXS1, ITGBL1, F2RL2, FOXC2, DLX1, DKK2, AMTN, CDX1, GALNT5, COXFA4L2

Column: STEM-38-1107-s011.docx-0-hiPSC_PM-NC_OPs_vs_hESC_PM-NC_OPs_6
Genes (17): DHRS9, MAB21L2, EPHA5, CNTN6, THBS2, SIX1, IL26, ELN, ULBP1, ITIH3, ARSH, GREM1, SYT8, GLIS1, BPI, MICAL2, MYOZ2

Column: STEM-38-1107-s011.docx-0-hiPSC_PM-NC_OPs_vs_hESC_PM-NC_OPs_8
Genes (18): CLEC3B, SULT1E1, MYOF, KLF2, NFIX, GALNT15, BMP1, AFF3, RHOJ, CPA3, FMO3, DLC1, SYNE3, RBM24, COL6A2, UCN2, GLIPR1, EVA1A

Column: STEM-38-1107-s011.docx-0-hiPSC_PM-NC_OPs_vs_hESC_PM-NC_OPs_9
Genes (18): ARSJ, PEAR1, ARL14, EVA1A, NTN4, LAMP3, EBF1, NR4A2, GALNT15, HHIP, UCN2, RTL3, RHOJ, HRCT1, KLF2, DLC1, CPA3, MYOF

Column: STEM-38-1107-s011.docx-0-hiPSC_PM-NC_OPs_vs_hESC_PM-NC_OPs_10
Genes (17): LOXL3, AHNAK2, ANXA2, B4GALNT1, EMILIN1, KRT4, SERPINA9, TMEM71, FIBIN, PCDHGC5, AGT, COL6A1, DLX2, EFEMP2, SUCNR1, LSP1, WNT11
